Paper: PMC9986671 (part 54 of 57)
Source: Rummagene, which extracts columns of genes from supplementary tables. Genes are given as human symbols even where the study used another organism, and not in the table's order.

Column: 41598_2023_30892_MOESM3_ESM.xlsx-GSE140829-Unnamed_80
Caption: infection (Fig. 1a and Supplementary 1). Pathway Analysis of upregulated genes showed AGE-RAGE and p5**3**  Supplementary Information 3
Genes (44): ACOT9 AGGF1 ARMC7 ATP1B3 CCR7 CCT7 CEBPD CITED4 DDX5 DHX15 DPAGT1 EIF4A1 GBA1 GNAI2 GNB2 GPD1L HNRNPH1 HNRNPL MIGA2 MKNK1 MRPS25 MTF1 NEU1 NFATC3 NRBP1 PAFAH2 PIBF1 PRDM10 QTRT2 RAB11B RAB43 RBM25 RPL32 RPL4 RTTN SINHCAF SYPL1 TECPR2 THOC6 TNFRSF12A TRIB1 USF1 VEZT VPS18

Column: 41598_2023_30892_MOESM3_ESM.xlsx-GSE140829-Unnamed_81
Caption: infection (Fig. 1a and Supplementary 1). Pathway Analysis of upregulated genes showed AGE-RAGE and p5**3**  Supplementary Information 3
Genes (47): ABHD2 ACTB ATG2A CCT5 CD53 CDR2 CRTC2 CYLD DAPK3 DDX18 ESS2 FAM149B1 FBXL6 FHOD1 GET4 GPD1L GRB2 GTPBP4 HNRNPA2B1 HNRNPF HTRA2 KCTD2 KDM5C MEGF9 NDEL1 NUP88 NUP98 PACS2 PANK2 PITPNC1 PLEKHA2 PLEKHO2 PPP1CC RBM27 RELA RHOQ RPL30 RXRA SLC4A2 SREBF1 TDG THOC6 TMEM185B TSEN34 UBE2F WDR81 WDR83

Column: 41598_2023_30892_MOESM3_ESM.xlsx-GSE140829-Unnamed_82
Caption: infection (Fig. 1a and Supplementary 1). Pathway Analysis of upregulated genes showed AGE-RAGE and p5**3**  Supplementary Information 3
Genes (47): ANKHD1-EIF4EBP3 ARID4A CAPN7 CCT5 CCT7 CEBPE CLP1 CNST DBNL DPM1 DSTYK ENG FAM149B1 FBXO8 INSIG1 MCUB MON1B MRTFA MYO9B NPEPPS PRDM10 PRDX4 PRMT7 PRR7 RALA RNH1 RPL18A SETD6 SLTM SS18L2 STK40 STMN3 TBC1D14 TOMM6 TRAM1 TTC38 UBE2N UBR4 URGCP USE1 VASP WDR25 WDR53 WDR75 WDR81 YIPF3 ZFAND3

Column: 41598_2023_30892_MOESM3_ESM.xlsx-GSE140829-Unnamed_83
Caption: infection (Fig. 1a and Supplementary 1). Pathway Analysis of upregulated genes showed AGE-RAGE and p5**3**  Supplementary Information 3
Genes (46): AHNAK AKIRIN1 ARID4B CCNL1 CNST CREB1 CSRP1 DAG1 DVL2 ECM1 GLB1 GPATCH4 HMGN2 HMOX2 HNRNPA2B1 HNRNPH1 INTS4 KLHDC8B MAP7D1 MIGA2 MKKS NIBAN3 NME2 NSA2 NUP98 OS9 PCIF1 PEX13 QTRT2 RELT RER1 RPL41 RTTN SCD SH3KBP1 SLC38A10 SLTM TATDN3 TPI1 TXN2 USE1 VPS4A WDR75 WDR91 YIPF3 ZNF84

Column: 41598_2023_30892_MOESM3_ESM.xlsx-GSE140829-Unnamed_84
Caption: infection (Fig. 1a and Supplementary 1). Pathway Analysis of upregulated genes showed AGE-RAGE and p5**3**  Supplementary Information 3
Genes (44): ANXA2 APTX ATXN7L3 BCL6 CCT7 CDK5RAP2 DPAGT1 DPM1 EEF1B2 FANCL FKBP1A GALT GET4 GNB1L GPATCH3 GTPBP1 H4C3 INO80 KCTD2 LAPTM5 NCOR1 NTHL1 NUP214 PCID2 PDS5A PITPNM1 POLR2H PPP1R11 PPP1R7 PTOV1 RAB2A RBM42 RER1 RNH1 RPS25 RPS3A SERTAD1 SNAI3 SPTLC2 TARDBP TAX1BP1 UBE2W UBR5 WDR33

Column: 41598_2023_30892_MOESM3_ESM.xlsx-GSE140829-Unnamed_85
Caption: infection (Fig. 1a and Supplementary 1). Pathway Analysis of upregulated genes showed AGE-RAGE and p5**3**  Supplementary Information 3
Genes (44): ADCK5 ADSS2 ANXA5 ARMC7 BANF1 COPS6 COX6B1 CSNK1D DNAJB12 DPAGT1 DPP9 EEF1B2 FAM184A GPATCH3 GTPBP4 HNRNPA2B1 HNRNPH1 HNRNPL MATR3 MCM7 MKKS MMUT MRPS31 MTF1 NUP88 OTUB1 PDCL3 PLEC PPP1R10 QTRT2 RAE1 RALB RNF115 RUNX1 TAX1BP1 TBC1D20 TLE3 TRAPPC9 UBE2N UBP1 WDR24 WDR81 WWP1 ZMYM3

Column: 41598_2023_30892_MOESM3_ESM.xlsx-GSE140829-Unnamed_86
Caption: infection (Fig. 1a and Supplementary 1). Pathway Analysis of upregulated genes showed AGE-RAGE and p5**3**  Supplementary Information 3
Genes (42): AGPAT1 ARMC1 BANF1 CCDC59 CCT5 CCT7 CNST DDX5 DNAJB11 DNAJB14 DPAGT1 ERP44 EXOC4 FHOD1 GGPS1 GNG5 H2BC5 HMGN2 HMOX2 HNRNPA2B1 HNRNPF ITPK1 LRPAP1 MCM7 MRTFA NCOR2 NDUFV3 NUP98 PAK1IP1 PFN1 PLEKHG3 PREB RALA RNF115 SHLD2 SLC44A1 SPTLC2 STK40 USE1 WDR81 YIF1B ZNF319

Column: 41598_2023_30892_MOESM3_ESM.xlsx-GSE140829-Unnamed_87
Caption: infection (Fig. 1a and Supplementary 1). Pathway Analysis of upregulated genes showed AGE-RAGE and p5**3**  Supplementary Information 3
Genes (43): ACOX1 ADD1 CAPN7 CCNB1IP1 CEBPE CRTC2 CTBP1 DDX5 DVL3 ELMO2 EXOSC4 FXR1 GET4 HDAC3 HNRNPA2B1 HNRNPC HYAL2 KAT2B KLHL12 LOXL3 MAGIX MAP3K3 MARK2 NUP98 PAK1IP1 PDS5A PLCB3 PRR13 RNF4 ROPN1L RPA2 RPL29 SRA1 TLE3 TOM1L2 TRA2B TRIB1 VPS16 VPS18 WDR1 WDR25 WDR81 ZNFX1

Column: 41598_2023_30892_MOESM3_ESM.xlsx-GSE140829-Unnamed_88
Caption: infection (Fig. 1a and Supplementary 1). Pathway Analysis of upregulated genes showed AGE-RAGE and p5**3**  Supplementary Information 3
Genes (43): AGPAT1 AMD1 ARID4B BCL10 BRMS1 CAP1 CDKN2D CEBPE CYTH2 DDX18 DHX8 DNAJB6 FARSA GBF1 GGT1 GRK6 HTRA2 IRF2BP2 KIF1B MAP3K3 MAPK1 MKKS MPST NAIF1 NSD3 NTHL1 NUP98 PCIF1 PIBF1 PRPF31 RAB11B RAB5C REV1 RPL12 SDCBP STIM1 TACC3 TFB1M TPT1 TTC14 TXN2 UGCG USO1

Column: 41598_2023_30892_MOESM3_ESM.xlsx-GSE140829-Unnamed_89
Caption: infection (Fig. 1a and Supplementary 1). Pathway Analysis of upregulated genes showed AGE-RAGE and p5**3**  Supplementary Information 3
Genes (44): ABHD2 AIFM1 ANKZF1 BASP1 BCL10 DBNL DOLK EEF1B2 HNRNPL INSIG1 KIAA0319L KIF1B MYO9B NEU1 NTHL1 OGA OTUD4 PHF12 PIBF1 PPP1R2 RAB11B RER1 RNF4 RPS2 RPS6KA1 SGPL1 SLC39A3 STARD10 STK40 TBC1D25 TDG TOMM70 TXN2 UBC URGCP VEZT VPS18 VPS4A VPS72 WDR5 WDR81 ZGPAT ZNF143 ZNF341

Column: 41598_2023_30892_MOESM3_ESM.xlsx-GSE140829-Unnamed_90
Caption: infection (Fig. 1a and Supplementary 1). Pathway Analysis of upregulated genes showed AGE-RAGE and p5**3**  Supplementary Information 3
Genes (44): ACOX1 ARID4A ARL2BP C1RL CTDSP1 DOK2 DPAGT1 EEF1B2 EPCAM GAA GLT8D1 GNB2 HDAC10 HMGCL HNRNPF INSIG1 OGA OS9 PCID2 PPP1R11 PPP1R7 PRDX4 PRKCZ RAB3D RPL41 RUNX1 SLC35A2 SMAD7 TATDN3 TFB2M TMEM94 TRA2B TSG101 UBA1 UBE2C UBE2N UBTF USP5 VASP VPS16 WDR75 WDR83 YIF1B ZNF384

Column: 41598_2023_30892_MOESM3_ESM.xlsx-GSE140829-Unnamed_91
Caption: infection (Fig. 1a and Supplementary 1). Pathway Analysis of upregulated genes showed AGE-RAGE and p5**3**  Supplementary Information 3
Genes (44): ABHD5 AKIRIN1 ATP6V1B2 BANF1 CBX3 CLK1 COTL1 CYLD CYTH2 DNAJA1 DNAJB12 DNAJC9 FBL GGPS1 HNRNPR HTRA2 MINK1 MKKS NFKBIB PPP1R10 PRDM10 PYCARD QTRT2 RAB11B RPL36 RPS14 RPS2 RPS8 SETD6 SIAH1 TACC3 TAX1BP1 TMEM179B TOLLIP TRPC4AP TTC14 TTLL12 UBE2F UBN1 VPS16 WDR53 YWHAB YWHAE ZNF384

Column: 41598_2023_30892_MOESM3_ESM.xlsx-GSE140829-Unnamed_92
Caption: infection (Fig. 1a and Supplementary 1). Pathway Analysis of upregulated genes showed AGE-RAGE and p5**3**  Supplementary Information 3
Genes (45): ACOT9 ARID4A ARMC1 ATG2A C1RL CEBPD CNST CRTC2 DNAJB11 DNAJB14 ELP4 ERCC1 EXOSC4 GPR108 H2BC5 HNRNPC KRI1 MATR3 NUP88 OSCAR OTUB1 PAFAH2 PAK1IP1 PCIF1 PHF12 POLR2A POLR3GL PRKCSH RAB3D RBM25 RBM27 RHOG RPL18A RPS3A RPS8 SF3A1 ST13 STARD10 TBC1D14 THOC6 TPT1 UBE2W USF1 ZFPM1 ZZZ3

Column: 41598_2023_30892_MOESM3_ESM.xlsx-GSE140829-Unnamed_93
Caption: infection (Fig. 1a and Supplementary 1). Pathway Analysis of upregulated genes showed AGE-RAGE and p5**3**  Supplementary Information 3
Genes (45): AATF CCDC69 CCNB1IP1 CHMP6 CLK3 COTL1 CSNK1G1 DAPK3 DDX5 DENR DIAPH1 DOLK DPP8 EXOC4 FAM120AOS GATAD1 GPATCH4 H2BC5 HNRNPC HNRNPL NFATC3 NSFL1C NUCKS1 PAFAH2 PIBF1 PINX1 PITPNM1 POLR3GL PPP1CC QTRT2 R3HDM1 RALA RBM4 RRP12 SDCBP SLC22A4 TM9SF1 TMEM94 TMUB2 TRAM1 TRAPPC9 TXN2 VEZT WDR81 ZNF747

Column: 41598_2023_30892_MOESM3_ESM.xlsx-GSE140829-Unnamed_94
Caption: infection (Fig. 1a and Supplementary 1). Pathway Analysis of upregulated genes showed AGE-RAGE and p5**3**  Supplementary Information 3
Genes (42): ABCC10 AMD1 ANKRD10 ATP2A3 CAMK2D COQ5 COTL1 DDX41 DNAJA1 DNAJB11 EEF1B2 EHD4 FARSA FCGRT GNB2 GNL2 GRN GTPBP1 H2AJ HDAC10 INPP5D MCM7 MIGA2 N4BP2L2 NEDD1 PCID2 PHAX PHF5A REV1 RHOQ SLC3A2 SLC44A1 SRRM4 TCN2 TRAPPC9 UBC UBE2F USE1 VPS26B VPS4A WDR53 ZMAT3

Column: 41598_2023_30892_MOESM3_ESM.xlsx-GSE140829-Unnamed_95
Caption: infection (Fig. 1a and Supplementary 1). Pathway Analysis of upregulated genes showed AGE-RAGE and p5**3**  Supplementary Information 3
Genes (42): AGGF1 ANXA6 ARID5A ARL2BP ARMC1 ARRDC3 BANF1 CNOT7 COPS6 COQ3 CRYZ DCTN2 EDC3 GATAD1 GET4 GRK6 H2BC5 HADHB HNRNPF KRI1 MKKS MYH9 NRBP1 NSL1 PIBF1 POU2F1 PPP1R7 PTPRN2 RELB RPL4 RPL41 RPS14 SLC4A2 SLC68A1 TBC1D25 TCIRG1 TMEM179B UAP1L1 UBE2N UNC13D ZNF800 ZNRD2

Column: 41598_2023_30892_MOESM3_ESM.xlsx-GSE140829-Unnamed_96
Caption: infection (Fig. 1a and Supplementary 1). Pathway Analysis of upregulated genes showed AGE-RAGE and p5**3**  Supplementary Information 3
Genes (42): ADSS2 AIFM1 ANKZF1 B4GALT5 BCL11A CIC CNOT7 CNST COX6B1 DDX5 DDX55 DSTYK FCAR GRN HNRNPC INO80 KDM5C KIF1B LAMP2 MMP9 OSTC PHF12 POLDIP3 POLR2H RBM15B RER1 RPL28 RPS16 SKIC3 SLC26A8 THOC6 TMEM94 TRA2B TSC22D4 TXN2 UBA1 UBE2F UBP1 WDR81 ZGPAT ZNF174 ZZZ3

Column: 41598_2023_30892_MOESM3_ESM.xlsx-GSE140829-Unnamed_97
Caption: infection (Fig. 1a and Supplementary 1). Pathway Analysis of upregulated genes showed AGE-RAGE and p5**3**  Supplementary Information 3
Genes (44): ACOX1 ADSS2 AGPAT1 ATP2A2 ATP5MC2 CBX3 COQ10B CTDP1 CUX1 DDX55 DNAJC5 ELMO2 EXOC4 GNB1L H2BC12 H4C8 HNRNPF HNRNPR HTRA2 LIAS MTF1 NDEL1 NFKBIB NUP214 NUP98 PHOSPHO2 PNRC2 PPP1CC RAD9A RPS12 RPS29 RRP12 SMAD7 TFEB TPM3 TSG101 TTC38 TYROBP UBP1 USF2 USO1 VPS25 WDR1 ZNF319

Column: 41598_2023_30892_MOESM3_ESM.xlsx-GSE140829-Unnamed_98
Caption: infection (Fig. 1a and Supplementary 1). Pathway Analysis of upregulated genes showed AGE-RAGE and p5**3**  Supplementary Information 3
Genes (43): ACOX1 ACVRL1 ADCK5 ADD1 ARRDC3 CCDC69 CDC42SE1 COQ10B CTDP1 DDX18 DIAPH1 DOK3 EXOC4 FAM149B1 GALT GNB2 GRK6 HYDIN KLHL12 MAEA NAIF1 OTUB1 PGD PITPNC1 PRPF6 RBM27 RNF14 RPS12 RPS25 RPS3A RTTN SERTAD2 SLC35A3 SLC3A2 SREBF1 STAMBP TOMM20 TRIM8 TTC14 UBC UBN1 USF1 USO1

Column: 41598_2023_30892_MOESM3_ESM.xlsx-GSE140829-Unnamed_99
Caption: infection (Fig. 1a and Supplementary 1). Pathway Analysis of upregulated genes showed AGE-RAGE and p5**3**  Supplementary Information 3
Genes (43): AMFR ARRDC3 AURKA BCL10 COIL COL18A1 DAPK3 DBP GALNT10 GRK6 GTF2F2 GTPBP4 HMGCL KIF3B LRP10 LRPAP1 MAP3K3 MAPK14 MINK1 NOP2 OTUB1 PDS5A PLEC POLE3 POR PPP1R7 RAB1B RBM4 RNF4 RPL12 RRP12 SINHCAF SLC38A10 SLC39A1 TNPO2 TRADD UBE2H UBN1 UBR4 WDR25 WDR33 ZNF341 ZZZ3

Column: 41598_2023_30892_MOESM3_ESM.xlsx-GSE140829-Unnamed_100
Caption: infection (Fig. 1a and Supplementary 1). Pathway Analysis of upregulated genes showed AGE-RAGE and p5**3**  Supplementary Information 3
Genes (44): ANKHD1-EIF4EBP3 BRWD1 CDKN2D CLN3 COTL1 CTBP1 CTDSP1 CYTH2 FAM234A GATAD1 H2AJ HADHB HS1BP3 MKKS MKNK1 MRPS18C MTF1 NLRC4 PCIF1 PEX13 PLEKHG3 POLDIP3 POLE3 PPP1R7 PRDM10 PRMT3 RALB RBM25 RNF41 RPS29 SLC38A10 SLC39A3 SLC3A2 SUPT6H TAX1BP1 TBC1D14 TPT1 TRA2B UBC UBR5 UGCG USO1 VMA21 VPS25

Column: 41598_2023_30892_MOESM3_ESM.xlsx-GSE140829-Unnamed_101
Caption: infection (Fig. 1a and Supplementary 1). Pathway Analysis of upregulated genes showed AGE-RAGE and p5**3**  Supplementary Information 3
Genes (44): ABCF2 ADCK5 ARID5A CCDC59 CEBPE CNOT3 CUX1 DDX23 DDX55 DEDD EXOC4 FGGY FKBP1A GET4 GPATCH4 GSS GTPBP1 H2BC12 KAT2B LONRF3 MLF2 NFKBIB NTHL1 NUP88 PANK4 PHF12 PPP1R7 PRDX4 PRKCSH R3HDM1 RFC1 RHBDD1 RPL10A RPS25 SCRT1 SCYL1 SGF29 TDG TTLL12 UGP2 URGCP USE1 USP5 WDR19

Column: 41598_2023_30892_MOESM3_ESM.xlsx-GSE140829-Unnamed_102
Caption: infection (Fig. 1a and Supplementary 1). Pathway Analysis of upregulated genes showed AGE-RAGE and p5**3**  Supplementary Information 3
Genes (42): ATP6V1B2 BANP BCL7B BUB3 CAPG CASP9 COQ8B DISC1 ERCC1 FAM120AOS GNB2 GTF2H5 HMOX2 HNRNPH1 HNRNPR KDM6B MCM7 MKKS MRTFA NSA2 NUP37 PDCL3 PGD POLR1E RAB20 RBM27 RPRD2 RPS29 SLC39A1 SLC3A2 TCIRG1 TMEM123 TMEM94 TTC14 UBE2F UBN1 UBR5 URGCP VEZT VPS16 WDR19 WDR81

Column: 41598_2023_30892_MOESM3_ESM.xlsx-GSE140829-Unnamed_103
Caption: infection (Fig. 1a and Supplementary 1). Pathway Analysis of upregulated genes showed AGE-RAGE and p5**3**  Supplementary Information 3
Genes (42): ABRAXAS2 AGPAT3 AKIRIN2 ATG4B CBX3 CDKN2D CREB1 DCP1A ERP44 FAM120AOS GALNT10 GET4 H2AJ IRF2BP2 LEPROT MAN2A2 MCM9 MEGF9 MRTFA MTX1 MYH9 NUP98 PANK2 PHAX PHF5A POLE3 RELB RER1 RWDD1 SEMA4D SLC44A1 SNRNP35 TLE3 TOM1L2 TOMM70 TRA2B USF1 USF2 VMA21 VPS72 WDR25 WDR53

Column: 41598_2023_30892_MOESM3_ESM.xlsx-GSE140829-Unnamed_104
Caption: infection (Fig. 1a and Supplementary 1). Pathway Analysis of upregulated genes showed AGE-RAGE and p5**3**  Supplementary Information 3
Genes (41): ACOX1 AKIRIN1 AMFR ARHGDIA CTDSP1 EHD4 FBRS GPATCH3 GRN H2BC12 IFT38 KDM4B MKKS NAA20 NAGLU NRM PCIF1 POLE3 POLR1E PRR13 RBM25 RPS6KA3 SERTAD2 SNRPA SRA1 SSBP4 TAF15 THOC2 THRAP3 TMEM179B TSEN34 UBC UFM1 USP5 WDR19 ZCCHC7 ZNF384 ZNF503 ZNFX1 ZRANB2 ZYG11A

Column: 41598_2023_30892_MOESM3_ESM.xlsx-GSE140829-Unnamed_105
Caption: infection (Fig. 1a and Supplementary 1). Pathway Analysis of upregulated genes showed AGE-RAGE and p5**3**  Supplementary Information 3
Genes (39): AGPAT1 ARL2BP ATP6V0E1 C1RL CDC42BPB CEBPA COPS6 COQ5 EDC3 ELP4 FAM234A FRAT1 HMGN2 JPT1 LOXL3 MAP3K3 MLF2 MRTFA MYH9 NAIF1 PGD PNKP POLE3 PPP1R7 RAB5C RALA RBM43 RNH1 SMAD7 SNRPA1 TAF6 TMEM123 TPI1 USF2 USP5 VRK3 WDR53 WDR91 YWHAB

Column: 41598_2023_30892_MOESM3_ESM.xlsx-GSE140829-Unnamed_106
Caption: infection (Fig. 1a and Supplementary 1). Pathway Analysis of upregulated genes showed AGE-RAGE and p5**3**  Supplementary Information 3
Genes (39): ABHD2 AGPAT1 ARID3A ATP1B3 CDK5RAP2 CEBPD CHMP2A CYTH2 DAG1 FAM120AOS GALNT10 GOLGA8B GPATCH3 GYG1 HNRNPC MAN2A2 MLF2 MTIF3 MTX1 MYH9 NR4A2 PLEKHA1 PLEKHO2 POLD3 POR PRKCSH RAB1B RNH1 RPS2 SLC3A2 STMN3 THOC5 THRAP3 TLE3 TMEM94 TPT1 VRK3 ZNF609 ZNF775

Column: 41598_2023_30892_MOESM3_ESM.xlsx-GSE140829-Unnamed_107
Caption: infection (Fig. 1a and Supplementary 1). Pathway Analysis of upregulated genes showed AGE-RAGE and p5**3**  Supplementary Information 3
Genes (40): ADRM1 ARID5A ATP2A3 ATP6V0E1 BRWD1 CDK2AP2 COQ10B CSPP1 DDX17 FARSA GBF1 GPATCH4 GPR108 HLX HNRNPH1 LRP10 MCM7 MIB2 PDK3 PEX5 PHF5A POLDIP3 RAB1B RALY RIOK3 RNF115 RPL4 RPS25 RPS6KA1 TDG THOC6 TKT TLN1 TRA2B TRPC4AP UBR4 UGP2 USP5 ZMAT5 ZNF143

Column: 41598_2023_30892_MOESM3_ESM.xlsx-GSE140829-Unnamed_108
Caption: infection (Fig. 1a and Supplementary 1). Pathway Analysis of upregulated genes showed AGE-RAGE and p5**3**  Supplementary Information 3
Genes (42): AIG1 APTX ARMC7 ATP2A2 BUB3 CD79B CLASP1 CNOT3 CSTB DCUN1D1 EHBP1L1 FGGY H2BC12 LRP10 MAPK14 MARK3 MTF1 NSL1 POLDIP3 POU2F1 PPP1R2 RAB5C RBM42 RPL41 RPL5 RUNX1 SETD6 SLC4A2 SNRPC SRRM4 TAF15 THOC6 TMEM179B TNRC6C TOM1L2 TRA2B UBP1 USE1 VPS18 VPS72 WDR75 ZZZ3

Column: 41598_2023_30892_MOESM3_ESM.xlsx-GSE140829-Unnamed_109
Caption: infection (Fig. 1a and Supplementary 1). Pathway Analysis of upregulated genes showed AGE-RAGE and p5**3**  Supplementary Information 3
Genes (40): ACBD3 AGPAT1 ASB6 ATP5MC2 CCDC25 CNST EXOC4 GGPS1 GTPBP1 H4C8 HAUS8 KDM4B MAP2K7 MEGF9 PAFAH2 PNKP POLE3 POU2F2 PTOV1 R3HDM1 REV1 RHBDD1 RPL10A RPL30 RPS2 RPS25 RRP12 SNRPA TBC1D24 TCHP TMUB2 TOM1L2 TPT1 UBTD1 USP5 VASP WDR81 WTAP ZFPM1 ZNF775

Column: 41598_2023_30892_MOESM3_ESM.xlsx-GSE140829-Unnamed_110
Caption: infection (Fig. 1a and Supplementary 1). Pathway Analysis of upregulated genes showed AGE-RAGE and p5**3**  Supplementary Information 3
Genes (39): ADD1 AKIRIN2 ANKHD1-EIF4EBP3 C2CD2L CDC42SE1 DDX55 DIAPH1 DNAJC9 DYRK1B EDC3 GLYR1 GNL2 H2BC5 H4C3 HNRNPA2B1 HNRNPC HTRA2 IDH2 INPP5D INSIG1 JPT1 KHDC4 LRPAP1 MAP3K11 METTL9 MVP NAP1L1 NUP214 RAB24 RBM4 RNH1 RPL10A RPS16 SLC22A4 SLC38A12 STAMBP VNN2 WDR25 ZNF548

Column: 41598_2023_30892_MOESM3_ESM.xlsx-GSE140829-Unnamed_111
Caption: infection (Fig. 1a and Supplementary 1). Pathway Analysis of upregulated genes showed AGE-RAGE and p5**3**  Supplementary Information 3
Genes (40): ABR ACVRL1 AKIRIN2 ARID3A CDK2AP2 CEP164 CYTH2 DCP1A DNAJC8 DSTYK ELF1 FANCL GPATCH3 GRN H2BC12 HCFC1R1 HMGN2 INSIG1 LRP10 MACROH2A1 NOP2 NSA2 OTUD4 PARVG PRDM10 RAB43 RPL18A RPL32 RPS3A SLC2A9 SLC44A1 SNRPC STXBP2 TOM1L2 UBC UBR5 USF2 VPS18 WDR75 ZNF747

Column: 41598_2023_30892_MOESM3_ESM.xlsx-GSE140829-Unnamed_112
Caption: infection (Fig. 1a and Supplementary 1). Pathway Analysis of upregulated genes showed AGE-RAGE and p5**3**  Supplementary Information 3
Genes (40): ALDH2 AMD1 ANKRD12 ARMC1 ATP5MC2 CAMK2D CITED4 CNST COL18A1 CRTC2 DDX18 DDX23 DVL2 DYNLT2B GPATCH4 GPR108 INSIG1 INTS11 JMJD6 KDM4B MAEA MAST3 NCOR1 NTHL1 NUAK2 OTUB1 POLR2H PPP1R7 RARS2 RBM42 S100A11 SEC16A SLC35A3 SLC44A1 SNRPA SRA1 TAF6 TPI1 TRNAU1AP VIM

Column: 41598_2023_30892_MOESM3_ESM.xlsx-GSE140829-Unnamed_113
Caption: infection (Fig. 1a and Supplementary 1). Pathway Analysis of upregulated genes showed AGE-RAGE and p5**3**  Supplementary Information 3
Genes (38): BCL6 CASP8 CDR2 DDAH2 DDX18 DVL2 EEF1AKMT2 HINT3 HNRNPR MCM7 MTF1 MYH9 NUP88 PFN1 POLD3 POLDIP3 POLR2L PPP1R7 PPTC7 PRDX4 PRKCSH R3HDM1 RAB5C RALB RHOG RPRD2 RSBN1 SLC19A1 SLC38A10 THOC5 TOP3A TRAPPC9 TXN2 UBC UBN1 VIM WDR75 XPO4

Column: 41598_2023_30892_MOESM3_ESM.xlsx-GSE140829-Unnamed_114
Caption: infection (Fig. 1a and Supplementary 1). Pathway Analysis of upregulated genes showed AGE-RAGE and p5**3**  Supplementary Information 3
Genes (35): AMD1 AMFR ANKRD10 ARHGEF11 B3GNT8 BANP CCDC22 CDKN2D CNST CYTH2 DNAJA1 FAM149B1 H2BC5 MAP3K11 MGST1 NTHL1 PCID2 POLDIP3 QTRT2 RPS3A RPS8 SASH3 SCNM1 SLC3A2 STRN3 THOC6 TNPO2 UBP1 UBR5 VAV1 VPS16 WDR25 WDR75 ZMAT5 ZNF800

Column: 41598_2023_30892_MOESM3_ESM.xlsx-GSE140829-Unnamed_115
Caption: infection (Fig. 1a and Supplementary 1). Pathway Analysis of upregulated genes showed AGE-RAGE and p5**3**  Supplementary Information 3
Genes (35): ABCF3 ADD1 AGPAT1 ARMC1 BANP BTBD7 CALCOCO1 CCDC25 CLP1 DDAH2 DNAJA2 DNAJB12 GGPS1 GTPBP4 HDAC10 HMGCS1 HMOX2 INSIG1 JPT1 METTL9 MKKS NOP2 PPP1CC SCNM1 STARD10 TNPO2 TOM1L2 UBTD1 UGP2 VASP WDR19 WDR24 ZCCHC24 ZNF143 ZNF775

Column: 41598_2023_30892_MOESM3_ESM.xlsx-GSE140829-Unnamed_116
Caption: infection (Fig. 1a and Supplementary 1). Pathway Analysis of upregulated genes showed AGE-RAGE and p5**3**  Supplementary Information 3
Genes (34): ABHD5 ADCK5 ADSL ARMC1 AURKA BRMS1 CEBPZ CWC27 ELP4 GGPS1 GLYCTK HNRNPH1 LIMK2 MAFG MAP3K11 MAP4K4 MLF2 OGA PLRG1 PPP2R5D RNF4 RPL36 RPS6KA1 SLC39A1 SNAI3 SNRPC STK11IP TNPO2 UBC UBR4 VPS16 WDR53 WDR81 WTAP

Column: 41598_2023_30892_MOESM3_ESM.xlsx-GSE140829-Unnamed_117
Caption: infection (Fig. 1a and Supplementary 1). Pathway Analysis of upregulated genes showed AGE-RAGE and p5**3**  Supplementary Information 3
Genes (35): AIDA AKIRIN1 ANKRD10 ARID3A CSNK1G1 DIAPH1 DNAJB11 DNAJC5 ELAC2 GDPD5 GFOD1 GGPS1 H4C3 IRF2BP2 MCM7 NUP214 NUP98 OGA PAFAH2 POLD1 POLM PSMD1 RAD9A RFC1 SIAH1 SLC22A4 SLC39A3 ST13 STRN3 SUSD1 SYNJ2BP TMEM94 TOMM20 TPT1 VPS25

Column: 41598_2023_30892_MOESM3_ESM.xlsx-GSE140829-Unnamed_118
Caption: infection (Fig. 1a and Supplementary 1). Pathway Analysis of upregulated genes showed AGE-RAGE and p5**3**  Supplementary Information 3
Genes (33): AMD1 BCL10 CBX3 CCDC25 COL18A1 COQ3 DDX18 ESS2 FXR1 GBF1 KHDC4 MCM7 MYH9 NFATC3 PAFAH2 PHF5A QPCT RPS25 SEC16A TATDN3 TDG TLE3 TNPO2 TOLLIP TRAF2 TRAF7 TSG101 UBTD1 UGP2 VEZT VPS25 WIPI1 ZNF282

Column: 41598_2023_30892_MOESM3_ESM.xlsx-GSE140829-Unnamed_119
Caption: infection (Fig. 1a and Supplementary 1). Pathway Analysis of upregulated genes showed AGE-RAGE and p5**3**  Supplementary Information 3
Genes (33): ACOT7 BCL6 C1RL CTDSP1 CWC27 CYP2S1 DBP ESS2 GGPS1 GNG5 HCFC1R1 HNRNPC HNRNPL KLHL12 LRRCC1 NAGPA NGDN NTHL1 PRDM10 RAB1B RALA RHBDD1 RPS14 SSBP4 SUSD1 TNPO2 TRAF7 UBP1 UBR5 UFM1 USP5 VASP VMA21

Column: 41598_2023_30892_MOESM3_ESM.xlsx-GSE140829-Unnamed_120
Caption: infection (Fig. 1a and Supplementary 1). Pathway Analysis of upregulated genes showed AGE-RAGE and p5**3**  Supplementary Information 3
Genes (32): ADD1 CAMTA2 CWC27 DIAPH1 DVL2 FARSA GALNT10 H4C8 HMOX2 KLHDC8B LANCL1 MAP3K11 MAPK1 NUP88 PCMT1 PGD POLR1E POLR2A PRMT5 RAB1B RPL22 RPS16 RPS3A RSBN1 TCN2 TM7SF2 TMEM179B TNPO2 TRAF7 TRIM8 UQCRC1 VPS4A

Column: 41598_2023_30892_MOESM3_ESM.xlsx-GSE140829-Unnamed_121
Caption: infection (Fig. 1a and Supplementary 1). Pathway Analysis of upregulated genes showed AGE-RAGE and p5**3**  Supplementary Information 3
Genes (32): ABCF2 AKIRIN2 ANXA6 C2CD2L CBX3 CHMP2A CNST COIL DCAF15 DDAH2 DNAJC9 EDC3 FBL H2BC5 HAUS8 HMOX2 KDM4B MEAF6 RPS12 SLC39A1 TATDN3 TOM1L2 TOP3A TRIP6 UBE2H WDR1 WDR33 WDR75 WIPI1 ZNF384 ZNF513 ZNF747

Column: 41598_2023_30892_MOESM3_ESM.xlsx-GSE140829-Unnamed_122
Caption: infection (Fig. 1a and Supplementary 1). Pathway Analysis of upregulated genes showed AGE-RAGE and p5**3**  Supplementary Information 3
Genes (31): AAAS ABCF3 ADSS2 AMD1 ARHGDIB ARRDC3 ATP1B3 CHMP1A DNAJC8 DPP8 DYNLRB1 ESS2 HADHB IDH2 IDH3G ITPK1 NME2 PAFAH2 POLR2A QTRT2 RAB5C RTTN SCRT1 SETD6 SLC39A3 SLC44A1 THRAP3 UBE2C URGCP VPS16 ZNF747

Column: 41598_2023_30892_MOESM3_ESM.xlsx-GSE140829-Unnamed_123
Caption: infection (Fig. 1a and Supplementary 1). Pathway Analysis of upregulated genes showed AGE-RAGE and p5**3**  Supplementary Information 3
Genes (31): ABCA2 ABHD2 ADRM1 BCKDK BRWD1 CDK5RAP2 COTL1 DPP9 FAM234A GTPBP4 HES4 HNRNPC IDH2 IDH3B KAT2B LRP10 LRRCC1 NCOR1 PDLIM7 PHF12 POLM POLR2H RAB24 RAD9A RARS2 RBBP4 SLC35A2 SLC68A1 TOP3A ZNF384 ZNF830

Column: 41598_2023_30892_MOESM3_ESM.xlsx-GSE140829-Unnamed_124
Caption: infection (Fig. 1a and Supplementary 1). Pathway Analysis of upregulated genes showed AGE-RAGE and p5**3**  Supplementary Information 3
Genes (32): ALDOA ANXA6 ATP1B3 BNIP3 BRWD1 CASP2 CCDC77 CLK1 CSTB DNAJA1 FERMT3 GPR108 HMGCS1 HNRNPH1 IRF2BP2 LIAS MCM7 MTF1 NUP214 NUP98 RAB24 RARA RBM4 RBPJ RNGTT RPRD2 TLE3 UBC USP5 VEZT WDR33 WTAP

Column: 41598_2023_30892_MOESM3_ESM.xlsx-GSE140829-Unnamed_125
Caption: infection (Fig. 1a and Supplementary 1). Pathway Analysis of upregulated genes showed AGE-RAGE and p5**3**  Supplementary Information 3
Genes (32): ADSS2 AMD1 ARID3A ARL2BP CBX3 CNOT3 CSTB CUX1 ELMO1 EXOC4 FXR1 GBA2 GNB2 H2AC21 LONP1 LTBR MACROH2A1 NSA2 NSDHL PANK2 PANK4 PLEKHO2 RFC1 RPL29 RPRD2 RPS3A SLC2A13 THOC5 USP5 VEZT WDR75 ZDHHC24

Column: 41598_2023_30892_MOESM3_ESM.xlsx-GSE140829-Unnamed_126
Caption: infection (Fig. 1a and Supplementary 1). Pathway Analysis of upregulated genes showed AGE-RAGE and p5**3**  Supplementary Information 3
Genes (32): ABCG1 ARMC7 ARRDC3 ATP6V0E1 COQ3 CST3 CTCF DAG1 DDAH2 DHCR7 DYRK1B GNL2 HNRNPF MAGIX MTF1 MTX1 MYH9 NAGPA NGDN POLR2L PPP1R7 PRDX4 RANBP3 RASA2 RPL18A RPS25 SCD STAMBP TKT UBE2N VEZT WIPI1

Column: 41598_2023_30892_MOESM3_ESM.xlsx-GSE140829-Unnamed_127
Caption: infection (Fig. 1a and Supplementary 1). Pathway Analysis of upregulated genes showed AGE-RAGE and p5**3**  Supplementary Information 3
Genes (31): ARPC1B ARRDC3 ASAH1 CSTF2 DNAJC9 DNTTIP1 GAS7 GTPBP4 H2AC20 H2BC12 IDH3G LONRF2 NUCKS1 NUP88 PDK3 PFDN5 PRR7 RPL18A RPS16 SNRPC SUSD1 TOMM7 TOMM70 UBN1 USP32 VPS72 VRK3 WDR25 XRN1 ZNF775 ZZZ3

Column: 41598_2023_30892_MOESM3_ESM.xlsx-GSE140829-Unnamed_128
Caption: infection (Fig. 1a and Supplementary 1). Pathway Analysis of upregulated genes showed AGE-RAGE and p5**3**  Supplementary Information 3
Genes (31): ARRDC3 COQ10B CSNK1G1 CTDP1 CYP4V2 DEDD DNAJA2 ESS2 FBL GRN HLX HMOX2 LONP1 MAN2B1 MAP3K11 MRPS18C PGD PINX1 PTOV1 RNASE4 RPL28 RPS29 SLC29A3 TATDN3 TLN1 UGP2 USO1 VAC14 VPS8 WIPI1 ZCCHC7

Column: 41598_2023_30892_MOESM3_ESM.xlsx-GSE140829-Unnamed_129
Caption: infection (Fig. 1a and Supplementary 1). Pathway Analysis of upregulated genes showed AGE-RAGE and p5**3**  Supplementary Information 3
Genes (30): ADCK5 AOAH ARAP3 CEBPZ CREB1 DPM1 HCFC1R1 JPT1 KAT2B KDM4B LMF2 MCM7 PARP16 PRR13 PTDSS2 RAB5C RABAC1 RIPK1 RPS12 RPS3A SLC19A1 SLC5A6 TMEM185B TMTC4 TOM1L2 TRAF7 USO1 WDR24 ZNF341 ZNF830

Column: 41598_2023_30892_MOESM3_ESM.xlsx-GSE140829-Unnamed_130
Caption: infection (Fig. 1a and Supplementary 1). Pathway Analysis of upregulated genes showed AGE-RAGE and p5**3**  Supplementary Information 3
Genes (29): AMD1 ARRDC3 BANP CDC42SE1 CDR2 DCP1A DNAJB6 DNAJC9 EXTL3 FAM149B1 GLYCTK LIAS LONP1 MATR3 MVD MYH9 NGDN NIBAN2 NSA2 POLDIP3 POU2F1 PPP1R2 PPP4R1 STAMBP TRPC4AP UBN1 VPS8 ZNF143 ZNF282

Column: 41598_2023_30892_MOESM3_ESM.xlsx-GSE140829-Unnamed_131
Caption: infection (Fig. 1a and Supplementary 1). Pathway Analysis of upregulated genes showed AGE-RAGE and p5**3**  Supplementary Information 3
Genes (29): AAAS CCDC25 CHMP2A CLASP1 COIL COQ8B DCP1A DTX3 ELP4 EXOC4 FADD GLYCTK H4C8 HLX HMGCS1 HS1BP3 NAIF1 NSD1 PLEC POLR2A PRPF6 RBSN RPL41 RPS12 RPS29 SNRPA SNRPA1 UTP6 ZNF282

Column: 41598_2023_30892_MOESM3_ESM.xlsx-GSE140829-Unnamed_132
Caption: infection (Fig. 1a and Supplementary 1). Pathway Analysis of upregulated genes showed AGE-RAGE and p5**3**  Supplementary Information 3
Genes (30): ADCK5 ATP6V0E1 BRWD1 CCDC77 CDKN2D CFP DNTTIP1 DPP8 ELAC2 GLT8D1 H4C3 HAUS8 HSPH1 IRF2BP2 KDM4B RAB5C RFX7 RIOK3 SAMD4B SLC3A2 SLC5A6 TFEB TMEM94 TRAM1 WDR19 WDR24 ZCCHC24 ZCCHC7 ZNF800 ZZZ3

Column: 41598_2023_30892_MOESM3_ESM.xlsx-GSE140829-Unnamed_133
Caption: infection (Fig. 1a and Supplementary 1). Pathway Analysis of upregulated genes showed AGE-RAGE and p5**3**  Supplementary Information 3
Genes (26): ARF3 CGGBP1 CORO7 INO80 INSIG1 MLF2 MYNN NKIRAS2 OPLAH PHF5A PLPP5 PPP1R7 RIOK3 RNF4 SLC35A2 TRAF2 TTLL4 UBC UBR4 VPS53 WDR19 ZDHHC12 ZDHHC16 ZMYM1 ZNF277 ZNF800

Column: 41598_2023_30892_MOESM3_ESM.xlsx-GSE140829-Unnamed_134
Caption: infection (Fig. 1a and Supplementary 1). Pathway Analysis of upregulated genes showed AGE-RAGE and p5**3**  Supplementary Information 3
Genes (28): AAAS AGAP3 ARHGDIA CCDC25 DDAH2 DEDD FLII H2AC20 HINT3 IDH3G LAPTM5 MARK2 MPST PAFAH2 POLR2L PSMC4 RNF5 SCNM1 SLC22A4 SLC38A10 TMEM179B TRAF7 VMA21 VPS16 ZDHHC12 ZDHHC16 ZDHHC24 ZNF800

Column: 41598_2023_30892_MOESM3_ESM.xlsx-GSE140829-Unnamed_135
Caption: infection (Fig. 1a and Supplementary 1). Pathway Analysis of upregulated genes showed AGE-RAGE and p5**3**  Supplementary Information 3
Genes (27): ATP1B3 CA11 CBX8 CCDC59 CEBPZ CYTH2 DIAPH1 GBF1 GLYCTK HNRNPL HSPH1 MAP2K5 MRPL22 NAGLU PHF5A PPP1CC RPL41 RUVBL2 SCNM1 SLC38A10 THRAP3 TMEM185B TOP3A UBP1 UCK2 ZDHHC16 ZNF513

Column: 41598_2023_30892_MOESM3_ESM.xlsx-GSE140829-Unnamed_136
Caption: infection (Fig. 1a and Supplementary 1). Pathway Analysis of upregulated genes showed AGE-RAGE and p5**3**  Supplementary Information 3
Genes (29): ACTL6A AIDA ARF3 B4GALT5 CBX3 CCDC14 CHMP2A CSTF2 DCAF15 DENR FCGRT FERMT3 HMGN2 HNRNPF HNRNPH1 PMPCB PRMT3 PRPF31 RAB11B RAB3D RHOA RPL10A RPLP1 RPRD2 TMEM94 TRA2B TRPC4AP UBR5 ZNF384

Column: 41598_2023_30892_MOESM3_ESM.xlsx-GSE140829-Unnamed_137
Caption: infection (Fig. 1a and Supplementary 1). Pathway Analysis of upregulated genes showed AGE-RAGE and p5**3**  Supplementary Information 3
Genes (27): AIDA ARID4B BCKDK CCDC22 CTCF FARSA H2AC21 HMGN2 HNRNPF IDH2 MAN2B1 NAGLU NME2 PHF5A PIM2 POLR2A POLR3GL RSBN1 SASH3 SLC39A3 SNRNP35 TRIP11 TTC14 VAV1 ZDHHC24 ZFPL1 ZNHIT6

Column: 41598_2023_30892_MOESM3_ESM.xlsx-GSE140829-Unnamed_138
Caption: infection (Fig. 1a and Supplementary 1). Pathway Analysis of upregulated genes showed AGE-RAGE and p5**3**  Supplementary Information 3
Genes (28): ACBD3 ARRDC3 CTCF CWC27 DNAJA2 DYNLRB1 FCGRT GBF1 H2BC5 IKBIP IL17RA MAP3K11 MEGF9 OGFR RHOA RPS25 SETD6 SH3BGRL3 SH3GLB1 SLC39A1 STYXL1 TLE3 TMEM179B TSEN34 UBTD1 USF1 VPS53 ZNF775

Column: 41598_2023_30892_MOESM3_ESM.xlsx-GSE140829-Unnamed_139
Caption: infection (Fig. 1a and Supplementary 1). Pathway Analysis of upregulated genes showed AGE-RAGE and p5**3**  Supplementary Information 3
Genes (29): ADK ANKIB1 ARHGDIA ARID4B ARPC1B ATP5MC2 BRWD1 CCDC77 CEBPZ CSTB GOT2 GYG1 H2AC20 HCFC1R1 HNRNPH1 MAP3K11 MCM7 MEGF9 RBM42 RECQL S1PR3 SNRPC UBP1 UPF1 UPF2 USP5 VRK3 ZCCHC7 ZZZ3

Column: 41598_2023_30892_MOESM3_ESM.xlsx-GSE140829-Unnamed_140
Caption: infection (Fig. 1a and Supplementary 1). Pathway Analysis of upregulated genes showed AGE-RAGE and p5**3**  Supplementary Information 3
Genes (28): ADCK5 ALDOA AMD1 ARID5A INTS11 JMJD6 KCTD2 KRI1 LRP10 MCM7 MDH1 NFKB2 POLR2L PPP2R5E PSMA4 R3HDM1 RARS2 RBM15B RILPL1 RWDD1 SNRPA SYPL1 THOC2 TLE3 TPT1 TRIM8 TUBA1C ZMAT2

Column: 41598_2023_30892_MOESM3_ESM.xlsx-GSE140829-Unnamed_141
Caption: infection (Fig. 1a and Supplementary 1). Pathway Analysis of upregulated genes showed AGE-RAGE and p5**3**  Supplementary Information 3
Genes (28): ATP1B3 CASP2 CEP164 CEPT1 DBP DNASE1L1 DYNLT2B DYRK1B ELMO2 FASTK GLE1 IDH3B IDH3G JPT1 LIG3 POR RAB2A RRP12 SERBP1 SLC25A1 SLC44A1 SNRPA STAMBP TSC2 UBR4 UBTD1 VEZT ZNF234

Column: 41598_2023_30892_MOESM3_ESM.xlsx-GSE140829-Unnamed_142
Caption: infection (Fig. 1a and Supplementary 1). Pathway Analysis of upregulated genes showed AGE-RAGE and p5**3**  Supplementary Information 3
Genes (29): ABHD2 ADRM1 ADSL AMD1 APBB1IP ARID3A COIL DDAH2 DDX17 DPP3 EXTL3 FRAT1 GNL2 H2BC5 KDM6B MRPL4 PALS1 PTGES2 RNASEK RSBN1 SH3BGRL3 SNRPA THOC6 TRPC4AP UBAP2 UBC UBR5 VRK3 XRN1

Column: 41598_2023_30892_MOESM3_ESM.xlsx-GSE140829-Unnamed_143
Caption: infection (Fig. 1a and Supplementary 1). Pathway Analysis of upregulated genes showed AGE-RAGE and p5**3**  Supplementary Information 3
Genes (27): CCDC25 DYNLRB1 GGPS1 HTT INSIG1 LONP1 MAP2K7 MEGF9 MTF1 NSA2 NSMCE4A NUP214 PANK2 PMP22 RASA2 RPS3A RSBN1 THOC5 TNPO2 TOM1L2 TOMM6 UBE2D3 VASP XPO4 ZCCHC7 ZMAT5 ZNF697
